Paper: PMC8463396
Source: Rummagene, which extracts columns of genes from supplementary tables. Genes are given as human symbols even where the study used another organism, and not in the table's order.

Column: 10067_2021_Article_5756.nxml--Gene_region
Caption: associations (P < 1 × 10−4) in the entire case–control sample (All-JIA) and Table **2**  Nominally significant case–control association test results: OA-JIA sampleNFIAVTCN1LTBP1CD200R1ELMO1UBE2D1SPRY2CLEC16AVAV1MX1
Genes (10): CD200R1 UBE2D1 LTBP1 NFIA ELMO1 SPRY2 MX1 VTCN1 VAV1 CLEC16A
